Source: Rummagene, which extracts columns of genes from supplementary tables. Genes are given as human symbols even where the study used another organism, and not in the table's order.

Genes (861): IL12RB1, PRDM16, RTN4RL1, KIAA1217, ADAMTSL3, EGFL8, CXCL16, HELZ2, PDZD2, ISG20, H3C12, OGFR, ODC1, SUSD3, LRG1, DHX58, CLEC2B, ARVCF, EGF, FZD7, PSMB9, STAT2, TXNDC2, SOCS1, ADRA2A, C11orf86, BATF2, NT5E, RTP4, ETV6, FBXO6, KCNJ6, GPR37, GMPR, SLC14A1, TNS1, GNB4, SLC18B1, ISM2, BAZ1A, PCDHB10, PRSS35, PMAIP1, NT5DC2, CACNA1I, SPATS2L, POU3F2, TCAF2, UBE2QL1, GARIN1A, SCO2, EPSTI1, RPS6KA5, PCDHB1, GIPR, NTNG2, FYB1, GIMAP2, STEAP4, TNFRSF10D, ARAP2, WARS1, ZNF385B, NAP1L3, ARRDC3, BCO1, LAMA1, STS, SAMD9L, HYAL4, KCNT2, HERC5, ZNF107, PDE2A, SLC8A2, NPY1R, TNFSF8, ADGRE1, SOX21, CDH9, NRG4, APOL3, CASP1, PINLYP, CDK17, RNASEL, CEACAM1, ABCA1, CAPN3, PNPT1, CD84, NKD1, PCDH18, ASPHD2, TNFSF10, MAP2, C4B, CBR3, CYTIP, FAM43B, GBP3, BHLHA15, ITGA2, IFIT1B, TGM2, RAB42, CNTN2, TMEM239, VWA2, PLAAT4, PXT1, TRIM34, CD180, IL15, PKIB, ODAD1, FOXI1, AKAP7, RNF213, FCGR2A, SLC2A12, KRTAP1-5, ATPSCKMT, GBP5, TNFSF13B, LYL1, DCP1A, TYMP, IL1RN, CDH3, SLCO5A1, ZNF804A, TRIM22, NAT8, KSR2, RBMS2, PKDCC, WNT7A, ACKR4, NMI, IFITM2, CLDN9, SPTLC3, PARP10, PDGFRL, C2orf92, SCHIP1, OTUD4, BST2, GBP4, PHF11, HBA1, CORIN, SLC25A28, CSAG3, HK2, TRAFD1, VASH2, MYH7, ZMAT3, HRCT1, ELF1, EHD4, MYD88, DTX3L, TMEM200A, IL7R, C1R, CARD16, IRF7, LRP1B, MUC16, IFI35, TREX1, RBM43, TAP2, MAK, PLA1A, DGLUCY, CMYA5, TMEM62, CCDC160, ADGRA1, TNFSF14, SPDYE2B, MAN1A1, GREM2, L2HGDH, ST8SIA4, APOL4, CBLN3, CACNG6, GRAMD1C, ARL5B, GJC3, HNF4G, CCL22, CD40, P2RY2, ATP10D, NHERF4, COL9A3, SMARCA5, ELOVL7, PIGR, PPP1R14C, DDO, CRYAB, RRBP1, SLC7A8, UBD, FGD2, NFE2L3, PHACTR4, ADRB2, SLITRK2, ZNFX1, CALCOCO2, PSME1, CACNG8, RNF152, SEPTIN4, BTC, ACE2, PACSIN1, TLCD3B, LCP2, KIAA2012, S1PR2, CBLN2, HCAR3, PAK6, ARHGEF6, DNPEP, FAS, IFIT5, NAPA, RNF31, IFI30, MN1, FYTTD1, JADE2, AASS, RBCK1, FAM131B, AIPL1, AGBL2, TRIM56, GCNT4, RAB39A, PLEKHG7, TRIM5, DMD, SLAMF6, UBE2L6, LIPG, C3AR1, CTSS, TUBA8, LGALS9C, PCGF5, GJB4, NUB1, LMO1, HERC6, PRLR, CD68, SLC16A14, IFNL1, ANO4, NREP, IQSEC3, ADAMTS6, ADAM28, AZI2, OLR1, ADGRA3, HTR3A, BLOC1S6, IFITM1, PPP1R14D, LRCH2, STAT1, UGT3A2, CHSY3, HLA-C, NBN, SPTA1, TSKU, CD38, FST, SCAMP1, CYP2J2, PARP8, ACY3, UNC5CL, GSDMB, RUBCN, PLCH2, IL17RE, EXT1, LAMP3, DENND5A, CASP4, KCNB1, NCOA7, PROX1, CHN2, SCARB2, TENM2, AKAP3, VCAM1, PERM1, IRF6, ADGRF4, CD47, ADAR, ITGB7, DRD4, INHBA, SMCO2, NLRP3, RBM11, TTC39B, UTP14C, ENKUR, NLGN4X, PPP1R3G, DLL4, IRF8, OPTN, ERAP2, GRHL3, IRF2, RET, LPAR6, RAB43, GPATCH11, PLSCR1, CHRNB1, ADGRD1, JAK2, PML, PLA2G4E, GTPBP1, NOD2, NPIPA7, IGLON5, UBA7, SPTBN5, NANOS1, HMX2, CABP1, PLAUR, CFLAR, MYRFL, SIRPB2, LHX9, PTCHD4, STING1, LHX6, CFAP65, FLT1, CASP10, CR1L, BIRC3, PLXNC1, PNPLA3, RICTOR, BATF3, SLC38A5, GPLD1, TRIM25, SLFN12L, CIMAP1B, USP18, MBOAT4, UGT8, DENND2D, RPH3A, CMTR1, GLT8D2, HES7, PSMB10, HSH2D, CLDN23, CLTRN, RAP1GAP, PLXNA4, TOR1B, IDO1, KCNA3, IL6, FAM171A1, TACR1, IRF9, CFB, LMO7, PAK3, CX3CL1, ADAMTS20, NPBWR1, EXOC3L1, CCL5, IL23A, ACVR1C, ZBTB20, REEP1, PLEKHS1, ITIH6, NOXO1, HLA-F, APOBEC3F, ANO5, C6orf118, IFIT2, LINGO1, CSF1, HEG1, NT5C3A, SCIN, PDCD1LG2, CCDC73, TAPBPL, GATA6, PSME2, CYP3A7-CYP3A51P, PSMB8, IL20RA, APLNR, XAF1, FAR2, ATP10A, HOXC5, BTN3A3, NFIX, DSP, MX2, KCNK9, TRABD2B, FHDC1, ENOX1, LMO2, DOCK4, SIDT1, CTSL, A4GNT, CXCL10, FBLN5, MT2A, PLAAT2, SLC4A8, CFAP210, CRYBG1, CLDN14, PSORS1C2, CDK18, NKX2-2, CD74, PARP9, CXCL5, CDKL5, CERK, CNP, OTOF, LY75-CD302, AGAP1, CACNG4, SYT12, FRMD3, BLZF1, ADORA1, APOBEC3A, MLKL, NLRP6, HCAR2, IRAG1, SLC16A4, PRDM12, APOL1, CXCL11, CDH1, FLT3LG, PLSCR4, C2, ANKRD45, SP5, FAM111A, N4BP1, BLNK, TBC1D3D, DISC1, XDH, PCSK5, B3GALNT1, IFIT3, FAM107A, DLL1, GREM1, TMEM92, OAS1, CFTR, SORBS2, RCOR2, CCN4, VWA3B, ISG15, GTPBP2, NID1, ZMYND15, TAF1L, BTN3A1, CREB5, CDC42BPG, IL18R1, RERG, KMO, PRKD2, EIF2AK2, ZBP1, ZBTB8B, PLEKHA4, TCF4, CIMIP5, IL15RA, KLHDC7B, TMPRSS3, PPP1R16B, MEIOB, MYZAP, PCDHGB4, PCSK1, TRIM69, ANXA2R, ZBED2, B3GNT7, ESPNL, REC8, GBP2, PRELP, PLEKHN1, C20orf141, COXFA4L3, PAX2, CBFA2T3, PREX1, GATA3, THEMIS2, PAX5, TMEM255B, PRR33, GNG7, ASGR1, LY6E, ID4, XRN1, GCOM1, PRRG4, SPDEF, IQCN, HAPLN3, HDX, PRR15, TRIM2, MOB3C, TMTC1, AZIN2, VTCN1, SP140, TMEM106A, TNFRSF1B, PABIR3, PLXNA2, WASHC4, IFNL3, ZFYVE26, KCNA7, HLA-E, DUSP5, C17orf67, GUCA2B, B2M, C4A, OAS2, PARP12, AMPH, TAPBP, TRIM38, CCL28, NODAL, FGB, LGALS3BP, OASL, SACK1B, GRM4, CFH, HLA-A, NLRC5, GPAM, TLR2, NOS2, TAP1, ANKS4B, INSYN2B, BBC3, BTN3A2, APOBEC3D, TRADD, GLRX, MAPK8IP2, SSTR2, ZNF296, NFKBIA, TLR3, IL12A, CCDC194, APOL6, FMR1, ACVRL1, WDR86, SCG5, PRRG1, MDK, SLC12A7, GLI3, TRANK1, ETV7, IFI44L, OR2I1, MTURN, INTS6L, IRF4, KANK4, DNAJC15, STARD4, ZNF423, RORB, SIX1, RNF114, ANKFY1, NTRK2, TRIM21, HOXB4, VSX1, PRR20G, CD34, MMP13, VDR, PPM1K, LYPD5, PIK3AP1, PLCL1, KLHL36, SECTM1, CCL2, LGALS9, CTSO, NKX3-1, GCA, NPR3, IL7, TNFRSF14, SOCS3, ANGPTL1, SIGLEC15, HLA-DOB, DPP4, TTLL6, SQOR, FRRS1, GJB5, FAM135A, ASCL3, BCL2L14, BCL2L13, CADPS2, LIFR, IDO2, OAS3, ZFPM2, PRRT2, LAP3, FGG, TRHR, EPHA7, SP100, SPATA12, IGFLR1, MUCL3, IFIT1, GCNT1, GPM6A, MOV10, DRC1, RNF19B, IL18BP, VILL, RHEBL1, GPR68, IL22RA1, RSAD2, TMCC3, IFIH1, CA14, NEFH, GSDMC, TNFAIP3, MMP11, SAMHD1, HLA-B, GLDN, SELPLG, GPR180, IFI16, OXTR, SIX3, TRIM26, ERFL, RIGI, TRIM14, CDSN, CACNA2D3, SLFN5, CASP7, KLK10, TRIM31, ZCCHC2, TCN2, CALHM6, KLF17, PAG1, CASZ1, CALHM3, TLDC2, C4orf33, C1S, APOBEC3G, FOXF1, TDRD7, DKK3, DAPP1, MSX1, KCNJ2, TMEM170B, CATSPERG, PTGIR, PITPNM3, BIN2, MGAM2, FCER1A, PDLIM3, CYP2C19, CLEC7A, SERPING1, IFI44, SYTL3, PCDH17, ELOVL3, IFI6, FBXO39, TMIE, PARP14, SERPINB9, CSAG1, TENT5A, ETS2, RFLNB, CD274, TP53TG5, SMIM10L2B, RASGRP3, BMAL2, SP140L, MASTL, IFITM3, CD5L, CNN1, GIP, TMEM229B, SP110, GSDMD, SLC5A1, SEC16B, ACTN2, PDZD7, RGS22, RUFY4, FOXS1, TMEFF2, PRR18, DDX60, SAMD9, ARL14, UBQLNL, IFNL2, LRRC3, LGALS9B, RAPGEF4, MMAA, IRF1, LYSMD2, MB21D2, NT5C1B, HMX1, PI4K2B, CTRL, LONRF2, IFI27, ERAP1, SLC15A3, KLB, H3-7, APPL2, FGF1, CMPK2, SELL, SMTNL1, ACSL5, RIMBP2, CHMP5, ATF3, ANO2, DDX60L, RFPL2, GRIP2, C2orf66, POPDC1, EFCAB6, APOL2, TOX2, CRB3, HES4, PATL2, MX1, PDIA2, MYO1G, ZBTB42, NAMPT, SHFL, HSFX4, SAPCD1, LIPA, RIPOR2, CACNA1A, POU2F3, SPHK1, NOD1, KLF14, IL4I1, NUDCD1, SAA2, ZNF20, GBP1, FXYD3, CA13, SLCO2A1, MYOCD, LPAR5, DUSP8, UNC93B1, CIART
Column: mbio.02623-23-s0006.xlsx-DEG_IFNB_vs_Media_IFNLR-Name

Genes (192): IFI16, TDRD7, TMEM229B, PLSCR1, OAS1, ZNFX1, RET, TNFSF13B, DLL1, GLI3, IFIT3, DAPP1, MX1, SERPING1, SPTBN5, CCL22, PML, IRF9, SP110, HLA-F, HLA-B, UBE2L6, IRF7, TRIM34, HES4, ETV7, MAP2, APOL6, DDX60, IRF2, CASP1, APOBEC3F, IL4I1, LAMP3, TLR3, STAT2, DSP, OGFR, GBP3, OAS3, ZMAT3, PLEKHG7, IL15RA, BATF2, PRKD2, PNPT1, PIK3AP1, GMPR, GPR68, IFI27, GBP5, DDO, PRDM16, PHF11, TLDC2, CYP2J2, HES7, NLRC5, TRIM5, CNBD2, BST2, HYAL4, SHFL, RIPOR2, RTP4, BTN3A3, APOL2, NMI, CD274, TRIM69, GBP4, IL22RA1, SAMD9L, PARP14, DDX60L, CR1L, TRIM21, CT45A3, CACNA1I, TUBA8, ZBP1, EIF2AK2, GIMAP2, RIGI, PDCD1LG2, ACKR4, PATL2, HSH2D, CD34, BTN3A1, XAF1, TNFRSF1B, IFI6, PSMB8, TRIM25, PIGR, CUZD1, CLTRN, PARP9, PLAAT2, APOL3, ACTN2, SP100, TRIL, TNFSF10, OASL, CDK18, SLC15A3, BTC, IFIH1, USP18, GCNT4, STAT1, TAP2, UBA7, PPM1K, TNFRSF10D, SOCS1, LGALS9, TRIM14, OAS2, CIMAP1B, CFB, IL7, ADAR, HOXB4, THEMIS2, TTC39B, IFITM3, ERAP2, ISG20, PLAAT4, MYD88, SP140L, LMO2, HELZ2, PLEKHA4, LGALS9C, IFI35, PSMB9, PARP12, NT5C3A, DHX58, TMIE, CEACAM1, GBP1, SLC2A12, TRIM38, IFITM1, IFIT1, SIDT1, SEC16B, APOL1, RSAD2, SLC25A28, IFI44, EPSTI1, ISG15, TAP1, RASGRP3, TRIM22, TYMP, IL17RE, IFIT2, CX3CL1, TRANK1, CMPK2, LAP3, REC8, HDX, KLK10, IRF1, MX2, SMTNL1, FLT3LG, APOBEC3A, HERC5, ATP10A, CCDC194, PARP10, TREX1, IFIT5, SPDYE2B, IFI44L, SAMD9, PARP8, HERC6, IDO1, SAMHD1, EXOC3L1, TGM3, DTX3L
Column: mbio.02623-23-s0006.xlsx-DEG_IFNL_vs_Media_IFNAR-Name

Paper: PMC11005406 (part 2 of 2)
